Gene lists read by software from the paper's tables and supplementary files (Rummagene). Names were converted to human gene symbols, whatever the organism studied; row order is not kept.

Genes (16): ZNF549 SNAI2 GATA3 ONECUT1 EVX1 MYB RFX4 FOXD3 FOXJ3 TRPS1 NR2F2 ZNF24 NFIC SNAI3 MYOD1 FOXC2
Column: 12964_2025_Article_2420.nxml-Table_1-Symbol

Genes (17): HSF4 IRF1 IRF4 ZIC1 BCL11B FOXD2 HSF1 HSF2 ZKSCAN1 REST NR4A1 NR1H2 NR2F6 STAT2 STAT1 NR2F2 IRF2
Column: 12964_2025_Article_2420.nxml-Table_1-Symbol_1

Genes (17): HOXD9 HOXA10 LHX2 SP3 KLF16 ZNF701 IRF9 IRF3 TEAD1 KLF9 MEIS1 ZNF281 IRF8 CDX1 CDX4 CDX2 KLF5
Column: 12964_2025_Article_2420.nxml-Table_1-Symbol_2

Genes (17): SP4 SP1 KLF11 RREB1 PATZ1 ZNF740 KLF16 WT1 KLF15 SP9 KLF7 KLF1 KLF14 SP2 KLF12 KLF10 SP8
Column: 12964_2025_Article_2420.nxml-Table_1-Symbol_3

Genes (7): IL6 HSPD1 BMAL1 LONP1 CCR2 CCL2 AFG3L2
Column: 12964_2025_2420_MOESM1_ESM.docx-1-Gene

Genes (207): IRAK4 ERF HES5 PNPT1 SMURF1 KHDRBS2 PPP4R3A IRF8 BHLHE40 ZBTB18 DAXX PIK3AP1 PPP2CA ROBO3 CD28 SASH1 RGS1 MAVS IFNAR1 FZD9 TBR1 RUNX1 IL23A SCX NR1D1 SLC6A1 DENR IL18R1 EGF TNFAIP2 RBL2 KDM4C DUSP1 HOXA10 VIM EBF1 SESN2 FOXP4 PRKAR1A MAP3K4 IFNGR2 SQSTM1 NBEAL2 GATA1 IL12A ZBTB10 GNL3 KLF9 IFNB1 ZC3H14 CXCL12 ARB2A PRKAA2 TRPM8 AR DLK1 SOCS1 GRHL2 MYF5 CITED2 RCOR2 A4GALT STAT6 CDH2 CAMP MBIP IRF2 STAT2 PF4 PLCG2 NSD2 PRKRA KDM4D IKZF2 AKT1 EPCAM TREX1 TGFB1 STAT3 GLIS2 RAG2 TNF IRF3 IL2RG PIK3CG SKI DUSP10 PPP4R3B KIT MAPKAPK3 KLF3 DNMT3A ETS2 ID2 NPM1 LAMA5 ADORA3 PTPN2 RNF2 IRF9 PHLPP1 GFI1 RUBCN KMT2A SAT1 LIF GATA3 NLRP3 EEIG1 PRKCE FADD OSTM1 USP8 IRF7 EIF4EBP3 CHRNA3 KPNA1 TRIM24 SMO RARG SAMSN1 RARA RIGI MAP2K6 PHF1 IL10RA TIPE2 CTNNB1 MYCBP2 FLT3 EYA1 NFATC2 ATF4 ACKR2 NOD1 TLR4 PTCH1 MAP2K3 NKX1-2 WNT1 SERPIND1 ZNF335 CEBPB NONO RARB TGFBR3 SATB2 ETV4 GNA11 RBPJ ISLR HESX1 SATB1 AIM2 VASP GON4L TET3 VIPR1 PRKCI CSF1R TGFBR1 SRRM4 CHD7 NLRX1 STAT1 NFAT5 DOCK8 KLRK1 CCNH IFNG KDM4A PROCR PARP1 CHAF1A IFNL3 RAG1 TYK2 IL17A TNPO3 PDK2 DDB1 SIM2 IHH TLR7 WNT7A ID3 PDK4 KLF11 DOT1L PDLIM2 EXT1 IRF5 DCAF13 USP19 BCAP31 IL12B PRDM16 PIAS4 BCL6 IRGM UBR5 SLC9A3 FKBP4 FEZF2 NOTCH4 NFKB1 EBI3
Column: 12964_2025_2420_MOESM1_ESM.docx-6-Upstream_regulator

Paper: PMC12505587
